Paper: PMC5640176
Gene lists read by software from the paper's tables and supplementary files (Rummagene). Names were converted to human gene symbols, whatever the organism studied; row order is not kept.

Column: kaup-13-10-1343770.nxml--Receptors
Caption: mild phenotypes. The phenotypes of these knockout mice for representative receptors are summarized in **Table 2**  Mouse defects in receptors involved in selective autophagySQSTM1/p62NBR1TOLLIPOPTNCALCOCO2/NDP52SMURF1BCL2L13BNIP3L/NIXBNIP3FUNDC1FAM134BNCOA4TAX1BP1TECPR1STBD1CBLTRIMs
Genes (13): BCL2L13 BNIP3 CBL FUNDC1 NBR1 NCOA4 OPTN RETREG1 SMURF1 STBD1 TAX1BP1 TECPR1 TOLLIP
